Paper: PMC4581687 (part 3 of 3)
Source: Rummagene, which extracts columns of genes from supplementary tables. Genes are given as human symbols even where the study used another organism, and not in the table's order.

Column: pone.0139165.s001.xlsx-Sheet1-Gene_Symbol
Caption: expression profiles were aggregated to obtain a comprehensive result. A total of 1,791 DIGs (**S1 Table**)  The 1,791 DIGs.(XLSX)  Click here for additional data file
Genes (1785): DNMBP, PPID, FOXO3, LSM3, PAX6, ACP1, RTCA, GTF3C5, ATP5F1B, PSMB10, TXN, SAT1, KCNA1, TBPL1, SMURF1, GIT1, RPL4, IL6R, PLCB1, ARPC2, LAMTOR5, POMC, HNF4A, NRDC, HCK, BAP1, MOB4, PRPF8, COL1A2, NFYB, SNAP23, BCL2A1, MYO15B, CDH18, NTRK3, ITGA3, TFE3, PIK3CG, MAP3K8, KHSRP, ATN1, RYBP, ERG28, ASF1A, XPO1, LAMB3, DDB1, NCOA2, CAV1, CPSF7, DDX56, SH2D2A, SAP30, TBL1X, COL2A1, CCT7, CLPP, ITSN1, UBR5, PMS1, AKAP13, UBA2, WRN, PLP2, HRAS, MAP4K1, ACVR2B, PPP2CB, DGKZ, USP33, EEF1B2, EIF3F, ADAM10, HSF4, RAB25, MCM5, SMAD9, GTF2H1, CAST, DNAJA3, DOCK2, UBC, IPO5, PIAS2, NR4A1, PIK3R2, PAK3, RAC1, NFYC, PAWR, PRMT1, PRKN, IL6ST, HDAC2, DACH1, GSN, AP1G1, ARHGEF7, EDNRB, PDE6D, GRK5, S100A8, PLAT, UBE2I, PSMD11, SMAD3, FASLG, KRT14, PAK4, SERPINE1, KAT2A, SKIL, HSPB2, CLASP2, ACTN1, RTN1, COPE, NCAM1, RAPGEF1, HTR2C, UBQLN2, DCN, AKAP5, PDGFB, SPG21, SOCS3, CDC23, MSH2, KRT8, ACTN2, HGS, STIP1, H3C6, DNAJB6, TRPC3, USP11, PSMC3, RPL23A, CBL, GPS1, MMP14, BAK1, TPM2, PKNOX2, KIFAP3, UBE2V2, SRGN, RANBP1, PTCH1, IMMT, EXOSC2, POLR2E, MIF, LCP1, PTPRH, PRKG1, PTGDS, STAT3, PARD3, CLTC, NFKB1, CRH, TOPORS, FBLN2, EPB41L3, DOK2, SOX10, BSG, PCBP2, RACGAP1, FBXL12, UBE2H, TRIM23, NPPA, MAGED1, KIF17, PRIM1, LIMK1, CD2BP2, SPTB, ARAF, UBE3A, LRP2, LIN7C, EIF4G2, TLR4, TNPO1, TTF2, PRKCQ, BLM, TK1, PLAGL1, PRKAB1, ARRB1, RGS7, USP36, IQGAP1, FLII, CALM2, SYNJ1, RPLP0, THAP7, PRKCD, E2F4, LAMA2, STK16, ELOB, HNRNPK, COL6A1, TAPBP, LTBP1, CEBPB, ARID4A, MCM6, POLR2B, SYN1, SPEN, INHBA, ETFA, TAF7, MMP2, SERPINH1, BOP1, CDK1, DAXX, DAG1, ARL3, ELN, MAGEA11, NDE1, NCOR1, MAPK8, PTP4A2, VAV2, TXNIP, GGA3, MCM3, ADRB3, ITGB4, SDCBP, NPM1, MAPT, SCNN1B, BBS4, HBP1, COIL, GRK2, VAV1, NR2F6, IL7R, CSF1R, ZAP70, GSK3B, ADAM12, SPAG9, RPS25, CAD, FANCA, ESR2, NID1, RGS1, ABI1, MEF2C, SENP2, PAEP, LARS1, NR2F1, ECT2, ITCH, MAFB, PSMD12, PSPH, USP19, PELP1, ROCK2, MYO1D, MOAP1, PSMB4, ZZZ3, CANX, ASXL1, EXT2, PRKDC, CCL16, ALDOA, CCDC33, ECHS1, SERPINB6, TAF1, MED22, DLG3, STC2, FOSL1, PTPN1, SEL1L, ITGAL, SERBP1, PLEKHF2, SUMO4, CD3E, FBXO21, ELSPBP1, PABPC1, PNN, SMC1A, PHF1, KIF5B, THAP1, GABARAPL2, EXO1, GRIP2, BIRC3, CD9, TPI1, CCT5, LTA, SORBS1, DNMT1, STRN3, LRPPRC, APOE, IFRD1, TCERG1, UPF3A, MAST2, CD36, BID, NHERF2, FCGR2A, SIRT2, CTSA, HSPA5, COPS4, MYOD1, DNMT3B, KRT19, USF2, DDX3X, CHMP1B, GNAI1, CD28, UPF2, JUN, STAT6, MCM4, EPHA2, NFKBIB, ADAMTSL4, SH2D1A, MED31, SH3BP5, PHB1, CRK, PATZ1, CCND1, MEIS1, AURKA, AGTR1, XBP1, HAND2, SRPK1, ANXA1, COL1A1, RRBP1, ROCK1, DRAP1, CDKN1A, DYNC1I1, CHAF1B, INPP5D, IGFBP5, MYD88, LUC7L2, PRKAR2B, NSD1, ILK, TADA3, VAMP2, CHMP2B, MYL6, RAD23B, ZMYND11, EPB42, SP2, ELK3, NSF, PCBP1, BAG6, TFB2M, STRN4, ADRM1, RPS6KB1, RALGDS, EPB41L2, PLSCR4, SHMT2, DNM2, PJA2, RPP38, CHD3, EFNA2, XRCC4, UBE2L3, HLA-B, PKP3, STAT1, CASP8, RFC1, MSH6, BUB3, GNAO1, TLR2, CEBPA, SELPLG, ANTKMT, LAMA3, RCOR1, STK11, SUZ12, AXL, NEDD4, DLGAP1, RPS6KA3, TGFB1, PTPN4, SERPING1, H4C11, MAPK10, DMD, FER, SLC27A6, ACTG1, MORF4L2, XRCC6, EXOSC7, PSPC1, DYNLL1, POR, BMX, UCHL5, RIF1, RBM48, EHD2, CETN2, SCARB1, DBF4, PSMD7, RPLP2, FBP1, KCNJ9, BGN, RPA1, WBP11, CREB1, ITGB7, SIRT3, DDX42, PPARGC1A, UBQLN4, FURIN, MMP9, NUFIP1, SOCS1, LRIF1, ITK, HSPA4, ABCA1, CNKSR1, HELLS, HSPD1, ZNF207, LRP1, TRIP6, EED, KHDRBS1, PTPRF, POLE, COL4A1, CD4, BMPR2, TOMM20, KCNJ6, CHD4, BCL3, NDC80, JUND, CD2AP, MAPK8IP3, XRCC1, CNOT2, MAPK8IP2, PFKP, TRIM24, TRIP13, MMP1, GABARAP, MAP2K6, BMAL1, STX6, SLC3A2, TDG, CD3D, PML, RNF2, LSM6, PFDN1, TIMP3, RBL1, CLN3, EPAS1, ARRB2, ACAN, TGFBR1, NUMA1, CCNL2, KPNA1, SOCS7, UBE2N, RANBP9, APC, STAU1, SPARC, SMNDC1, FBXW2, MCRS1, PRKCE, IL16, TNFRSF11B, CACNA1A, EVL, CTNNA1, SEC61B, MAP2K2, SKP2, UBE2D4, BUB1B, RAB3A, RAC3, MYO7A, NCOA3, FANCC, CCNT1, MICAL1, RAD51, MAP2K5, SMARCC1, ATF2, S100A2, MED12, CCND3, RBPMS, SRRM1, RAB11A, PLK4, EIF4A2, ADAM9, ADCYAP1R1, COPS6, F13A1, PARVB, XPOT, ARHGEF2, NPY5R, PICK1, TCF4, VDAC1, NUP133, SHC1, ZFAND5, NIPSNAP2, MAPK9, DDX11, ADAM15, RGS20, PCGF1, ZBTB16, SNX17, MARK3, EPOR, RIPK1, RIT1, RAB3D, DMWD, P4HA2, CDKN1B, SFPQ, MAPK14, ASH2L, GSK3A, EIF6, SYN2, SPI1, CASP3, MAP1LC3C, STX1A, ELOA2, N4BP1, BAG2, TAF9, S100A10, ATP5F1A, VIPR1, AR, TRIM26, PDCD6IP, PSMA6, SETDB1, GNAI3, WWP2, BRMS1, DDX5, DNAJC9, RING1, SSH1, PQBP1, ACTB, PPM1F, MAP3K11, U2AF2, CD40, FCHSD2, EEF1D, RUVBL1, CD19, KPNA2, WNK1, H2BC21, MSC, HIF1A, IRF1, RRAS, POLR2C, PPP2R2B, VAMP8, PLEK, SIAH2, STRAP, CBX7, CSF3R, ASAP1, PRLR, RPL38, RFC4, CCDC85B, SF3B2, CEP41, ETV1, GNB2, INSIG1, CD44, TUBGCP3, ATXN1, SNRPG, SYNCRIP, TNFRSF10D, MKNK1, SVIL, MTNR1B, PBX2, MLLT1, RPA3, CENPF, SASH1, CDC40, VCL, ICAM3, MYC, CREBBP, NUP93, PAK2, TRAF5, SH2B2, PSMB3, PPP1R2, EIF2AK2, DISC1, PNRC1, AURKB, HNRNPD, BCL2L1, EIF2B1, DERL1, HDAC4, PSG9, RPN1, HIP1R, DDX24, TBP, MAST1, GRB10, H3C1, BCL2, CBX6, PSMD14, MSN, ATP1A1, AKAP8L, DAZAP2, C3, MAPKAPK5, RFC5, SRC, CD93, CDH1, SUMO2, EHMT2, TSPAN4, RPLP1, NR3C1, COL7A1, MKI67, ASF1B, SP1, IGFBP3, FOXO1, SUMO3, PTTG1, GTF3C3, TERT, STAT2, TAF11, PRKCI, IPO9, SART1, MCL1, REL, PSMA5, PLK1, ROBO1, CHUK, MAX, PPARA, MYB, PSMC4, ASCC2, TRIM25, LYN, FSCN1, SLC6A12, CCT2, SAMSN1, DIS3, TBCD, LCP2, WDTC1, STAP2, RCN2, ILF2, SUMO1, MUC1, SMAD7, VAMP3, EPRS1, ICAM2, MGRN1, MYBL2, AP1M2, VCAN, ITGA5, POLR1B, PSEN1, PALLD, TUBG1, RIC8A, RB1, MEN1, REV3L, ALDH2, GRB2, EIF3A, ABCD3, CDKN1C, ITGAV, RPL5, SF1, SNRNP70, RELB, PKM, COL18A1, OFD1, LCK, RPS11, HSF1, DDB2, CSE1L, CASP1, CUL4A, KCTD3, AGO1, MAP4K3, MAGI1, GPSM2, S100A6, OCLN, CD14, GLB1, PCMT1, RHEB, STXBP3, CTBP1, SERPINB9, FBL, CBX8, RUVBL2, NRIP1, PPP2R2A, EEF1A1, ACVR1, DEF6, SARAF, PRKCZ, MDM2, NDN, SLA, PEX19, TGFB1I1, PSMC5, HDAC6, SH3BP2, SDC4, HSPB1, ACTR2, RHOA, ANAPC5, PSMB6, ITGB5, DAB2, BAD, STAT5A, HIPK3, GOLGA2, TP53, CDC20, GH1, RAB8A, NRAS, DOK5, PKN1, PIN1, MED9, HTT, CDC37, PTBP1, UNC119, PPFIA2, RPS7, RHOB, USP22, CDK8, BACH2, GNA14, DNAJC8, GEMIN6, IL4R, WBP4, SKP1, F2, ACTR1A, TERF2IP, NCOR2, WAS, IFNGR2, AUP1, TOLLIP, FKBP5, H4C1, DDX6, IKBKE, TP73, ATF7, H3-4, MITF, UBE2D1, AHCY, CD79A, HSPH1, GTF2H4, TRIM37, AKAP12, RET, LSM2, CEBPG, MAGEB2, HIP1, SOS1, BRD4, UBE2E1, POLR2K, AKT1, HDAC3, LZTR1, DVL3, EXOC2, QKI, SYK, CDH5, CASP6, CDCA8, CLPX, PAFAH1B1, DICER1, RERE, QTRT1, SMARCD3, PRKAR2A, TYROBP, RAB9A, IKBKB, RNF130, FN1, ITGA6, MAP1LC3B, SPTAN1, NR5A1, MPDZ, UBB, NMI, PAPOLA, MAP2, PARD6A, PPM1G, MAPK8IP1, LGALS3BP, HSPA8, TRAF1, GOT2, ERBB3, RPS27A, NCK1, SKI, CAMK2B, NUP43, IRF3, PDPK1, GTF3C2, RPL7, NIF3L1, MAP3K10, PDGFRA, MGMT, GC, OGT, POLR2A, RASA1, GNAS, CSNK2A2, NDUFA5, PPP2R1A, DCTN2, MYOG, MAPK3, ERBB4, H3C12, KCNMB1, RBL2, CHEK2, BLNK, ELMO1, YWHAZ, NDUFA9, IRS2, TSG101, PPP5C, UQCRC1, RPS6KA2, NEDD9, PTGES3, TOP1, YWHAE, HMMR, ID3, CALCOCO1, CCNB1, KITLG, BMPR1A, NRP1, CBX4, RPL14, JAK2, ANXA2, PSMD9, GSTK1, SLC4A4, TCF12, NFKBIE, HLA-C, RUNX2, USP32, DDX17, MED28, HLA-A, MED14, TSNAX, MAD1L1, SIRT1, VDR, PTPN11, RPS8, VRK1, NR2E3, ABI2, BTG1, SYNPO, SMARCA4, TNFRSF14, FAS, HDAC5, MPG, PTGS2, SPTA1, YBX1, KRT1, ATP2A2, KCTD12, SGSM2, ENG, GJA1, FEN1, ING1, NELFB, PTK2, EZH2, MARK4, PCBD1, PLCG2, MEF2A, BCL10, BMP5, SPTBN1, POLR2G, CRYAB, PICALM, ELAVL1, DPF2, EIF4B, SNCA, PLD1, DEK, CYCS, ACTR3, NMRK2, SMAD4, FOS, AATF, TCF3, SMAD1, SSRP1, PSMD10, TUBA4A, LDB3, ACP6, RAE1, TNNT1, CTNND1, SF3B3, TFCP2, WRAP73, CTSB, SLC35E1, TIMP2, IL2RB, DYRK1B, RAP2A, TNFRSF25, CCR4, AGO3, EIF3D, KEAP1, BACH1, HNRNPH1, CDKN2A, LMO3, PSMA2, RAB5IF, ANG, EZR, TMED2, DLAT, VEGFA, COPB2, PARP2, VASP, PRKD2, GCN1, POT1, EPN1, RPL37A, TCEA1, SMAD2, CAMK2A, NRXN1, IKZF4, HSP90AB1, IKBKG, BICD1, FGFR1, TRIM28, CSH1, COL17A1, PTK2B, CXCR4, MAP2K7, DSP, SOD2, GEMIN4, GATA1, GRIP1, NFATC4, FAF1, TREX1, KAT7, ERBIN, MAP3K14, THBS2, CACNB4, ANAPC10, IRS1, YES1, CBX1, CLTB, AP2B1, RORA, SMARCC2, RPS4X, KPNB1, KRT18, CBFA2T2, PTMS, YWHAB, EEF1G, WIPF1, PKD1, ANK3, PIM1, ITGA4, OTUB1, HHEX, MBIP, USP7, CPVL, GPRASP1, RPL31, IFIT1, U2AF1, LAMC1, NUDT21, ETF1, ELOC, FGA, DHX9, COL4A2, SSTR4, MAP3K3, PF4, GORASP2, IVL, PRKCB, RAD52, AKAP9, ITGB3, ARFGEF2, RANBP2, STK25, RNF138, BAG1, PRKAR1A, CIT, CENPA, PSMA3, FHOD1, PIAS4, PTPRC, LMNA, CD48, FKBP4, SP3, UBE2C, TUBB, TEAD1, USP25, HLA-G, PPP1CA, MAP1A, PDE4D, CTTN, DSG2, EPB41, TANK, BCAR3, ANP32A, RHOQ, DOK1, MYBBP1A, NAP1L1, POLD1, ARID1A, UBE2D3, POLR2D, MYL9, F10, BRF2, FEZ1, AKR7A2, HMGB1, SNRPD1, CRX, PSMA7, EIF4G1, LGALS1, TRIM29, NFKBIA, TBC1D17, EP300, DDIT3, NFYA, NUP62, HAX1, TERF1, STUB1, RUNX1, PSMA1, MAP3K4, RDX, RB1CC1, PLG, CDC7, NOLC1, RAB6A, SQSTM1, TOPBP1, CCNE1, IARS1, TAF12, FGFR4, IPO4, VWF, KAT2B, ARHGAP1, A2M, STRN, NES, SSBP3, NCOA1, CRKL, GRAP2, USP1, RABGGTB, PARP1, IRF5, KIF4A, RXRA, SUPT5H, BRD7, CHEK1, MAP2K1, DST, GADD45B, GSTZ1, JAK1, GTF2E2, ATF4, ZNF638, KCTD5, FGB, NRBF2, FYB1, G3BP2, KIFBP, GCA, TLE1, RGS2, BMP7, MED25, HUWE1, H4C3, IPO13, CCT4, NOS1, TOP2A, SLC25A22, CCNA2, PECAM1, ATP5PO, TNIK, TNFSF13, EXOSC10, SNX1, WWOX, DVL2, BRCA1, PFN2, ADRB2, CUL3, OSM, SOCS5, MYH10, CDC6, H4C4, PRRC2B, ACTA1, NAA38, SRF, CDK7, ETS1, USO1, SRRM2, PSMD13, HABP2, LPXN, TTR, ITGB2, UBE2D2, APLP2, HSP90AA1, TYK2, FUS, UBE2M, RBX1, BTBD2, CDK9, CLTCL1, RPS3, PDGFRB, RUNX3, GAS7, CALM3, SERPINF2, MTHFD1, TRAF6, GCK, TOM1L1, PNMA1, NFKB2, EIF2S1, RIMS1, PTPA, CD81, PRDX1, SNRPF, B2M, MRM3, KDR, NUP155, POU2F1, BARD1, SSR1, HNRNPR, FUBP1, CTSD, LTBR, RBPJ, FTSJ1, GTF2F2, SREBF2, ZFP36, BAG3, MC5R, PSME3, CD63, NR0B1, H2AX, SNX3, CD247, CUL5, MS4A1, MYOC, CCNE2, HAP1, SERPINA1, NME1, ZNF148, GRIA1, FGR, DNAJA1, CFLAR, SNRPB, NR1H2, CTSL, CST3, ITGAX, NUCLEOLIN, STAMBP, NPHS1, EXOSC4, NR2F2, TPD52, CUL2, HSPA1L, DEAF1, MRPS16, CCL4, SMAD6, PSMB7, FTH1, STAG1, PPFIBP2, KLF5, PDHB, IL2RG, MFAP2, PTP4A3, NECAB2, MTA1, PCNA, RACK1, COPS2, GRIN1, DCAF6, GOSR1, SHBG, TRAF2, FYN, NCF4, TBL1XR1, RPL11, PROS1, CBX3, RBMX, DSTN, ARID4B, CLASP1, YWHAQ, AXIN1, CASP2, SF3B4, LILRB1, TCP1, E2F1, GLP1R, CYC1, TPM1, PPP2CA, PXN, BRCA2, ARID3A, PHLDA3, KRT15, PRPSAP1, INSR, MYO1C, KMT2A, RABIF, DLG4, TPR, GDF9, GRIN2A, CEP43, APBB1, TRADD, FZD4, TAF1A, CCR1, CALCOCO2, DNAJB1, FNBP1, MAPK13, KIT, RBBP8, CDK5, UBE2E3, ZYX, DCTN1, CCL8, HOOK2, CDC25C, RAN, PIAS3, ESR1, CKS1B, AP1B1, PTMA, RFC2, PSMD4, POLA1, TRAF3, ZFPM2, RRAS2, GRAP, LEF1, GABBR1, PSEN2, COPS8, SFI1, HCLS1, CSNK1A1, DLG1, EIF2S2, HSPA1A, RNPS1, SNRK, PIAS1, CSF2RB, VIM, SON, E2F3, EPS15, CSNK2A1, TNFRSF1A, CDH2, RAB27A, HDAC1, FANCG, TUBA3C, PRDX3, NDUFA2, NASP, TFAP2A, TSHR, CHAF1A, ARFGEF1, COL5A1, CDK5RAP3, DERL2, EDA, PIK3CA, CEP76, CDK2, THBS1, CARM1, SH3GLB1, SDC2, RAB5A, TUBA1B, PHLDA1, MET, GRN, PAK1, MAPK1, MDM4, ID2, SMARCA5, YY1, RIPK2, MYH9, STK24, ELK1, LIG1, MAGEA6, ACTR8, SMARCE1, F2R, PAX3, BTK, IGFBP7, HNRNPF, SELL, FGF4, RPS24, RPS6KA1, SLC2A1, COL4A3, TSPYL2, KTN1, DHCR7, RAB5B, BRD3, CALM1, SATB1, PIK3R1, BIN1, LIFR, PAICS, HERPUD1, TEK, FBXW11, MAGEH1, PLCG1, KAT5, WDR48, BRAF, PSMC2, ALK, LMNB1, MCM2, STAM2, BIRC5, ATR, BACE1, EGFR, SLC25A5, PPP2R5C, ITGB1, PRMT5, DDX21, BCL6, SF3A2, H1-1, EID1, GNAI2, NEK2, CRHR1, ATP5PB, DNAJA2, KRT7, THRA, HLF, PRNP, BAZ1B, EMD, MAF, PPP1CC, TBX3, SORBS2, TSC2, EXOSC8, YBX3, CDC5L, PRKCG, TGM2, PBK, CCDC90B, H3C7, BIRC2, CNNM3, PRPF4, CSK, EP400, FYCO1, DRD3, TERF2, CSNK2B, GLS2, COPB1, LAMB2, LEMD3, CSNK1D, MAD2L1, APP, SIN3B, SLC4A1, TSC22D1, CCR5, BMPR1B, IRF7, SF3B1, PLAU, MCM7, CLU, SERPINE2, TGFBR2, BIK, RBBP7, HIPK2, NUDC, LSM7, PRKCA, DAB1, CDC25A, GHR, DRD2, PSMD1, ING2, UFD1, COPS5, ATP5ME, RAC2, CUL1, MLH1, BMP1, IFNGR1, TNFRSF1B, PDCD6, SFN, ZNF446, EWSR1, USP5, SND1, VCP, RNF111, RHOG, SIAH1, LDOC1, TOP2B, NINL, NCKAP1, STAT5B, CD74, CTNND2, USP4, BCR, ITGA1, FABP5, SSTR3, TAF10, CABIN1, TNFAIP3, AMPH, SNRPD3, COL4A5, MX1, FLNA, ABL1, NEFH, ATF1, SMARCD1, PHF21A, C1QBP, ELP1, SET, TSC22D4, RELA, ACVR2A, WT1, HGH1, VPS11, PEBP1, TARDBP, TRIP4, PRRC2A, ARPC3, ZWINT, LAMA4, CASP7, PDCD4, RARA, RNF11, PTN, GGA1, FBN1, NCBP2, MAP4K5, PSMC6, H3C8, CPAP, BAIAP2, EPS15L1, TMPO, IGF1R, TGIF1, SNX2, PLAUR, HSPE1, TRIM22, GNAZ, PCM1, TBK1, RPL23, ATM, PPARG, OXA1L, GNA13, CDT1, CHD1L, YWHAH, MCC, TCEA2, GATA6, ATF3, SMARCA2, SUV39H1, EIF4E, ARHGEF6, XRCC5, ALMS1, ERBB2, TSC22D3, GNL3, TAL1, MBD3, RNF7, PTPN22, PDX1, NOS1AP, RXRB, SUPT16H, MAPRE1, MDFI, SMURF2, CCL2, DNMT3A, FHL2, RAP1A, CLNS1A, IRAK1, SYT1, SNRPD2, FBLN1, RAB38, LRPAP1, ERCC5, EVPL, POLR2H, CASP9, PTPN6, PLSCR1

Column: pone.0139165.s004.xlsx-Sheet1-Genes
Caption: a 10-gene biomarker. Second, KEGG and GO enrichment analysis was performed on the biomarker (**S4 Table**)  The KEGG&GO annotation of the ten hub genes in Joint.(XLSX)  Click here for additional data file
Genes (8): SP1, RB1, JUN, NR3C1, GRB2, STAT3, SRC, UBC

Column: pone.0139165.s004.xlsx-Sheet1-Unnamed_5
Genes (9): MYC, GRB2, MAPK1, STAT3, SRC, RB1, NR3C1, UBC, SP1

Column: pone.0139165.s004.xlsx-Sheet1-Unnamed_6
Genes (7): NR3C1, UBC, STAT3, GRB2, MAPK1, MYC, RB1

Column: pone.0139165.s004.xlsx-Sheet1-Unnamed_7
Genes (7): RB1, SP1, MAPK1, NR3C1, UBC, MYC, GRB2

Column: pone.0139165.s004.xlsx-Sheet1-Unnamed_8
Genes (5): MYC, RB1, MAPK1, SP1, NR3C1
